Paper: PMC11205686
Source: Rummagene, which extracts columns of genes from supplementary tables. Genes are given as human symbols even where the study used another organism, and not in the table's order.

Column: microorganisms-12-01056.nxml-Table_1-Number
Genes (6): PLAC8, C7, SUPT20H, C5, C9, C3

Column: microorganisms-12-01056.nxml-Table_1-Number_1
Genes (5): C6, C4A, BBS9, C12orf57, C2
